Paper: PMC7457281
Gene lists read by software from the paper's tables and supplementary files (Rummagene). Names were converted to human gene symbols, whatever the organism studied; row order is not kept.

Column: 12896_2020_Article_641.nxml--Gene
Caption: Green Master (Roche) on a Light Cycler 96 thermocycler (Roche). Each reaction mixture contained: **1**  Gene specific primers used for quantitative real-time PCRCOL2A1COL1A1COL10A1ACANCOMPSOX9ACTB (reference)RPLP0 (reference)TBP (reference)POLR2e (reference)
Genes (9): COL1A1 ACAN ACTB RPLP0 COMP COL10A1 COL2A1 SOX9 TBP
